Paper: PMC9886283 (part 153 of 238)
Gene lists read by software from the paper's tables and supplementary files (Rummagene). Names were converted to human gene symbols, whatever the organism studied; row order is not kept.

Column: Table1.XLSX-target_module_dn_symbol-Unnamed_109
Caption: Click here for additional data file
Genes (2467): AACS AAMP AAR2 AATF ABCA6 ABCA7 ABCC6 ABCF3 ABHD2 ABHD4 ABI3BP ABR ACAN ACAT1 ACKR4 ACLY ACOT7 ACOX2 ACTL6B ACTN1 ACTN3 ACTN4 ACTR8 ACVRL1 ADA2 ADAM10 ADAM11 ADAM30 ADAMTSL3 ADCY3 ADD2 ADGRE5 ADGRG2 ADGRL1 ADGRL4 ADH5 ADI1 ADNP ADRA2C ADSL ADTRP AFF4 AFG2B AGA AGO1 AGO3 AGPAT5 AGTPBP1 AHCTF1 AIF1 AIFM1 AIMP1 AIMP2 AIP AK2 AKAP12 AKAP5 AKAP6 AKAP7 AKAP9 AKR1B1 AKR7A2 AKR7A3 AKT1 AKTIP ALAS1 ALDH18A1 ALDH1A3 ALDH3B1 ALDH6A1 ALDH7A1 ALDH9A1 ALDOA ALG3 AMD1 AMIGO2 AMOT AMPD2 AMPD3 AMPH ANAPC1 ANAPC13 ANAPC15 ANAPC2 ANGPT1 ANKEF1 ANKHD1 ANKRD36 ANO2 ANP32A ANP32B ANP32E ANXA7 AP1S2 AP2S1 AP4S1 AP5Z1 APBB1 APBB3 APEH APH1A APOBEC2 APOD APP APPL2 APRT APTX AR ARF1 ARF3 ARF4 ARF5 ARFIP2 ARHGAP1 ARHGAP11A ARHGAP12 ARHGAP17 ARHGAP26 ARHGAP44 ARHGEF10L ARHGEF11 ARHGEF2 ARHGEF4 ARHGEF5 ARHGEF7 ARL2 ARL3 ARL4C ARL6IP1 ARL6IP4 ARL6IP5 ARMC7 ARMCX4 ARMCX6 ARNT2 ARPC1A ARPC3 ARPC5L ARSA ASAP3 ASCC3 ASGR1 ASH1L ASIC2 ASNS ASNSD1 ASPM ASPN ASS1 ATAD3A ATF4 ATF5 ATF6 ATG2A ATG5 ATMIN ATN1 ATP10A ATP13A1 ATP1A1 ATP1B1 ATP1B3 ATP2B2 ATP2C1 ATP5F1A ATP5MC1 ATP5MC3 ATP5ME ATP5MG ATP5PD ATP5PF ATP6V0B ATP6V0E1 ATP6V1D ATP6V1H ATP8A1 ATP8B2 ATPAF2 ATR ATRN AUNIP AURKA AURKB AVPR1A B3GALNT1 B3GALT4 B3GAT3 B3GNT3 B3GNT4 B4GAT1 B9D1 BABAM2 BACH2 BAD BAG4 BAG6 BAHD1 BANF1 BATF3 BAZ1A BCAM BCAR3 BCAT2 BCL7B BCLAF1 BEAN1 BET1 BIRC5 BLM BLMH BLVRA BMAL2 BMERB1 BMP2 BMS1 BRCA1 BRD1 BRD3 BRD8 BRD9 BRINP1 BRMS1 BRPF1 BRSK2 BRWD1 BST2 BTBD1 BTN3A3 BUB1B BUD23 BZW1 C12orf43 C19orf53 C1QBP C1orf35 C1orf50 C2 C2CD5 C2orf72 C3AR1 C3orf52 C7 C8orf33 CA11 CA5B CACFD1 CACNA1C CACNA1G CACNA2D1 CACNA2D2 CACNB2 CACNG2 CACNG3 CACYBP CALB2 CALCOCO1 CALCOCO2 CALM3 CALML3 CALML4 CALR CALU CAMK1G CAMSAP1 CANX CAP1 CAPN10 CAPN11 CAPN6 CAPNS1 CAPZA1 CAPZB CARM1 CARMIL1 CASC3 CASP5 CASP6 CASP9 CASS4 CAST CAVIN2 CBFA2T3 CBL CBX4 CBX7 CCDC134 CCDC181 CCDC28B CCDC57 CCDC85B CCDC88A CCDC88C CCL21 CCN4 CCN5 CCNB1 CCNB2 CCND3 CCNE1 CCNF CCNH CCNI CCNJL CCNT1 CCR2 CCT3 CCT4 CCT5 CCT6A CCT7 CD151 CD1E CD248 CD28 CD320 CD37 CD3D CD40 CD47 CD52 CD58 CD79B CD84 CD86 CD99 CDA CDC123 CDC14B CDC20 CDC25A CDC25B CDC25C CDC42 CDC42EP1 CDC42SE1 CDC45 CDC6 CDC7 CDC73 CDCA8 CDH16 CDH9 CDIP1 CDK10 CDK12 CDK13 CDK14 CDK18 CDK19 CDK2AP1 CDK2AP2 CDK4 CDK7 CDKL1 CDKN1B CDKN2AIP CDKN3 CDO1 CDR2 CDV3 CEBPD CELSR3 CEMIP2 CEND1 CENPA CENPB CENPM CENPN CENPO CENPQ CEP162 CEP192 CEP55 CERS4 CES2 CETN3 CFAP410 CFAP44 CFAP46 CFAP74 CFDP1 CGRRF1 CHAC1 CHAF1B CHD3 CHD5 CHEK2 CHERP CHGA CHGB CHM CHRDL1 CHRNB1 CHST3 CIB1 CIB2 CISD1 CKAP4 CKAP5 CKLF CKS1B CKS2 CLDN10 CLDN8 CLDND1 CLEC1A CLEC4A CLMN CLN6 CLN8 CLPB CLSTN1 CLTA CLTB CLU CMC2 CMTM6 CNDP2 CNKSR1 CNN2 CNNM1 CNOT3 CNOT7 CNP CNR2 CNTRL COA1 COG2 COG4 COG7 COIL COL15A1 COL6A1 COL6A2 COL6A3 COLEC11 COLEC12 COLQ COMMD4 COMMD8 COMMD9 COPS3 COPS4 COPS7A COPS8 CORO1C COX5B COX6B1 COX7A2 COX7C COX8A COXFA4L2 CPLANE1 CPM CPNE7 CPOX CPSF4 CPSF6 CPTP CRABP2 CRB1 CRELD1 CRISPLD2 CRLF3 CRTC1 CRYZ CSE1L CSF1R CSNK1A1 CSNK1G1 CSNK2A2 CSRNP3 CSRP1 CST3 CSTB CSTF2 CTBP1 CTDSPL CTH CTIF CTNNA2 CTNND1 CTPS1 CTSL CTSO CTSS CUEDC2 CUL2 CUL7 CUTA CUTC CWF19L1 CXADR CXXC4 CYB561 CYB5R2 CYC1 CYFIP1 CYP19A1 CYP27A1 CYP4F11 CYP51A1 CYREN DAAM2 DAB2 DAG1 DAGLA DAP3 DAPK2 DARS2 DBT DCAF16 DCAF17 DCK DCLK1 DCPH1 DCPS DCTD DCTN3 DCUN1D2 DCXR DDAH1 DDB2 DDIT4 DDX39A DDX50 DDX54 DECR2 DENND1B DENND2B DENR DEPDC5 DERL2 DESI2 DET1 DFFA DGKI DGLUCY DHCR7 DHFR DHX15 DHX38 DIDO1 DIO1 DIP2A DIPK1A DKC1 DKK1 DKK2 DKK3 DLGAP1 DLGAP5 DLX5 DMAC2L DMPK DNA2 DNAAF1 DNAI7 DNAJB1 DNAJC1 DNAJC28 DNAJC8 DNAJC9 DNM1L DNMT3A DNPH1 DOC2A DOCK3 DOK1 DOK2 DOLK DPH2 DPH5 DPM2 DPP3 DPP6 DPY19L1 DPYSL2 DR1 DRAP1 DRC3 DRC4 DSCC1 DSG3 DTX2 DTX3 DUS1L DUSP3 DUT DYNC2H1 DYNLL1 E2F4 E2F5 E4F1 EAPP EBNA1BP2 EBP ECH1 ECHDC1 ECM2 EDF1 EDIL3 EEF1A1 EEF1D EEF1E1 EFCAB14 EFNA3 EFNB3 EFS EGFL6 EGFR EHD3 EHMT1 EIF2AK3 EIF2B1 EIF2B3 EIF2S1 EIF2S2 EIF2S3 EIF3E EIF3F EIF4A1 EIF4A3 EIF4B EIF4EBP1 EIF4G1 EIF4G2 EIF5 ELF1 ELN ELOVL2 ELP4 EMC1 EMC8 EML2 ENAH ENOSF1 ENPP4 ENTPD1 ENTPD7 ENTR1 ENTREP1 ENTREP2 ENTREP3 EOGT EPAS1 EPB41L2 EPHA2 EPHA5 EPN2 EPN3 EPS15 EPS8L1 ERAL1 ERBIN ERCC1 ERH ERO1B ESD ESYT1 ETF1 ETFB ETNK1 ETS1 ETV5 EVC EXD2 EXO1 EXOSC10 EXT1 EXTL3 FAM120A FAM149A FAM163A FAM168B FAM169A FAM174C FAM222B FAM32A FAM53C FARS2 FAT1 FAU FBN2 FBXL15 FBXL6 FBXO34 FBXO42 FBXO5 FBXO7 FCRL2 FDPS FDX1 FEN1 FERRY3 FEZF2 FFAR3 FGD1 FGD2 FGD6 FGF14 FHL2 FHL5 FILIP1L FIRRM FIS1 FKBP14 FKBP15 FKBP3 FKBP4 FKBP9 FKRP FKTN FLNC FLOT2 FLRT3 FN1 FN3KRP FOLR2 FOSL1 FOXC1 FOXD2 FOXJ2 FOXJ3 FOXM1 FOXN1 FOXO1 FOXO4 FRMD4B FRMPD1 FRY FTL FUT1 FUT8 FXYD6 FYB1 FZD9 G3BP1 G6PC3 GAA GAB1 GABRA4 GABRD GAD2 GALE GALK1 GALK2 GALNT7 GAPVD1 GAR1 GART GAS2 GAS6 GBP2 GCK GCKR GDAP2 GDE1 GDI2 GEM GGCT GGH GINS2 GINS3 GIPC1 GIT2 GJA4 GJA5 GJC2 GLA GLB1 GLB1L GLE1 GLRB GLRX GLTP GLUL GMCL1 GMDS GMEB1 GMIP GMNN GMPPA GMPR2 GNA12 GNAS GNB2 GNG12 GNG3 GNG5 GNLY GNPDA1 GNRH1 GOLGA1 GOLGA3 GOLGA7 GOLM1 GOLPH3L GON4L GP5 GPALPP1 GPATCH2L GPC1 GPI GPKOW GPN3 GPR135 GPR3 GPR63 GPR65 GPT GPX4 GRB7 GRIK1 GRIN1 GRK4 GRM1 GRM3 GRN GRWD1 GSAP GSDMB GSK3A GSS GSTK1 GSTP1 GTF2A2 GTF2E1 GTF2H5 GTF3A GTF3C4 GTF3C5 GTPBP1 GTPBP4 GTPBP8 GTSE1 GUSB GYG1 GYS2 GZMA H2AC18 H2AC25 H2AC8 H2AZ1 H2BC11 H2BC12 H6PD HACD2 HACD3 HADH HADHA HAND2 HARS1 HAUS4 HAX1 HDAC2 HDAC4 HDAC9 HDDC2 HDGF HDGFL3 HEBP1 HEBP2 HERC1 HERC2 HERC4 HERC5 HERC6 HERPUD1 HES2 HGH1 HHAT HIC2 HIF1A HILPDA HINT1 HIP1R HJURP HK1 HLA-A HLA-DPA1 HLA-DQB2 HLTF HLX HMG20B HMGCL HMGCS1 HMGN1 HMGN2 HMOX1 HNRNPA0 HNRNPA1 HNRNPA2B1 HNRNPC HNRNPD HNRNPDL HNRNPF HNRNPH3 HNRNPM HNRNPR HNRNPUL1 HOXA2 HOXA3 HOXB2 HOXC11 HOXD11 HOXD9 HPF1 HPGD HPRT1 HPS6 HPSE HPSE2 HRH3 HRK HSD17B11 HSD17B12 HSD17B14 HSF4 HSP90AA1 HSPA12A HSPA1A HSPA4 HSPA4L HSPA8 HSPB3 HSPD1 HTATSF1 HUWE1 HYAL1 IARS2 IBTK ICAM5 ICE2 ICMT ID1 IDS IER5 IFI35 IFIH1 IFIT2 IFNAR1 IFRD2 IFT122 IFT25 IFT38 IFT52 IFT57 IFT70A IGF1R IGFBP4 IGFBP6 IKZF3 IL10RA IL18R1 IL18RAP IL1RAPL1 IL23A IL2RB IL36R IL4R ILF3 ILK ILRUN IMMT IMPA1 IMPDH1 IMPDH2 ING3 INHBA INPP1 INPP5F INTS1 INTS11 INTS9 IPO13 IPO9 IQGAP1 IQSEC1 IQSEC3 IRAK4 IRF6 IRF9 ISG20 ISOC1 ISOC2 ITFG1 ITGAE ITGAL ITGB1 ITGB1BP1 ITGB5 ITGB7 ITIH3 ITM2A ITPKC ITPR3 JADE1 JAG1 JAK2 JAM2 JMJD6 JPH2 JTB JUNB KANSL2 KAT7 KATNIP KCNH6 KCNIP1 KCNJ10 KCNK15 KCNK2 KCNK3 KCNMA1 KCNMB2 KCNMB3 KCTD13 KCTD15 KCTD5 KDELR1 KDELR2 KDM1A KDM2A KDM6B KDM8 KDR KEAP1 KERA KHDRBS2 KHSRP KIAA0232 KIAA0319 KIF18B KIF1B KIF20A KIF21B KIF2A KIF2C KIF3A KIF3B KIF3C KIF4A KIFC1 KIRREL1 KITLG KLF3 KLF8 KLF9 KLHDC2 KLHDC3 KLHL23 KLK11 KLK12 KLK6 KLKB1 KLRB1 KLRG1 KMT5A KMT5B KPNA2 KPNA3 KPNA5 KRT10 KRT16 KRT17 KRT2 KRT37 KRT7 L2HGDH L3MBTL1 LAGE3 LAMB4 LAMP1 LAMTOR3 LANCL1 LAP3 LARP1 LASP1 LATS1 LBR LCAT LCOR LDHB LDLR LGALS4 LGALS8 LHX2 LILRA2 LILRA3 LILRB1 LILRB5 LIMD2 LIN7B LMBR1L LMNB1 LMOD1 LMTK1 LMTK2 LOXL2 LPAR1 LPAR6 LPCAT1 LPGAT1 LRBA LRFN3 LRP1B LRP2 LRPAP1 LRRN2 LSAMP LSM1 LSM3 LSM4 LSM5 LSM7 LSR LTBP1 LTBP2 LTBP4 LTBR LUC7L3 LY6E LY96 LYL1 LYN LYPLA1 LYRM4 LZTR1 M6PR MACF1 MACO1 MACROH2A1 MAD2L1 MAGI2 MAK MAK16 MALT1 MAN1A2 MAN1B1 MAN2A2 MANSC1 MAOB MAP1B MAP2K3 MAP2K5 MAP3K13 MAP3K3 MAP3K4 MAP3K7 MAP4 MAPK6 MAPK7 MAPK8IP2 MAPK8IP3 MAPKAPK2 MAPKAPK5 MAPKBP1 MARCKSL1 MARK3 MARK4 MAST1 MAST2 MAT2B MAU2 MAX MBNL2 MC4R MCAT MCM10 MCM3 MCM5 MCTS1 MDH1 MEA1 MEAK7 MECP2 MED16 MED24 MED9 MEF2A MELK METAP1 METTL22 METTL3 METTL9 MEX3D MFHAS1 MGA MGAT1 MGAT2 MGAT3 MGAT4A MICAL1 MICALL1 MID1IP1 MIF MINDY1 MINDY2 MINPP1 MIOS MIS12 MKI67 MKNK1 MKRN2 MLC1 MLEC MLLT3 MLST8 MMACHC MME MMP15 MNX1 MOB1A MOB3B MOCS1 MOG MOGS MON1B MORC4 MORF4L1 MPC1 MPG MPHOSPH10 MPHOSPH6 MPHOSPH9 MPPED1 MPST MPZL1 MRFAP1L1 MRGBP MRM1 MRPL12 MRPL16 MRPL19 MRPL20 MRPL23 MRPL42 MRPL58 MRPS12 MRPS15 MRPS16 MRPS2 MRPS30 MRPS33 MRPS35 MRPS7 MRTO4 MSH6 MSMO1 MT1M MT2A MTA1 MTA2 MTCH2 MTF2 MTFR1 MTG1 MTHFD2 MTIF2 MTMR12 MTRF1 MUC5B MX2 MXD3 MYBL2 MYCBP MYCBP2 MYDGF MYH10 MYH11 MYL12A MYL12B MYO16 MYO1C MZT2A N4BP2L1 N4BP3 NAA16 NACC2 NAIP NAP1L1 NAP1L2 NAP1L4 NAPA NARF NASP NAT1 NAT10 NBN NCAPD2 NCAPG2 NCAPH NCBP1 NCBP3 NCF2 NCK2 NCKIPSD NCOA6 NCS1 NCSTN NDC1 NDRG3 NDUFA3 NDUFA6 NDUFB1 NDUFB11 NDUFB4 NDUFC1 NDUFS3 NDUFS4 NDUFS6 NDUFS7 NDUFS8 NEB NECTIN1 NEIL1 NEK11 NEK2 NEK3 NELL2 NENF NET1 NETO2 NEURL1 NFASC NFATC2IP NFE2L2 NFE2L3 NFKBIA NFS1 NFYC NGLY1 NHEJ1 NHLH2 NHP2 NIPA2 NIPSNAP1 NIT2 NKTR NMD3 NME3 NME4 NMT2 NNT NOLC1 NOP10 NOSIP NOTCH3 NOTCH4 NOVA2 NPC1 NPC2 NPM1 NPM3 NPY1R NQO1 NR2C1 NR2F1 NR2F2 NR4A2 NR6A1 NRAS NRBF2 NRDC NRF1 NRG2 NRIP1 NRL NRXN3 NSA2 NSD3 NSMCE4A NSMF NT5C NTAN1 NTF3 NTRK2 NUDCD3 NUMA1 NUP107 NUP37 NUP50 NUP54 NUP62 NUP85 NUP88 NUP93 NUP98 NVL ODF2 OGFOD3 OGG1 OGT OLA1 OLAH OPRL1 OR10H3 OR12D3 ORAI2 ORAI3 ORC2 ORC4 OSBPL8 OSR2 OTUB2 OXA1L OXSR1 P2RX4 P2RY10 P4HA2 PACRG PAFAH1B1 PAICS PAIP1 PAIP2B PAK3 PALMD PANK2 PANK3 PAOX PAQR3 PARD6A PARP2 PARP4 PATJ PAX3 PAXBP1 PBK PBX1 PC PCBD1 PCCB PCDHGA3 PCLAF PCM1 PCMT1 PCNA PCNP PCYT1A PCYT1B PCYT2 PDCD6IP PDE1C PDE3A PDE4A PDE5A PDE6B PDE6D PDGFB PDIA3 PDIA6 PDS5B PDSS1 PDXK PDZD2 PEBP1 PELP1 PEMT PEX5L PFAS PFDN1 PFKFB2 PFKL PFKP PFN1 PGAM1 PGAP2 PGM1 PGM5 PGRMC1 PHB1 PHB2 PHC1 PHC3 PHF20L1 PHF7 PHIP PHKB PHLPP1 PHTF1 PHTF2 PHYH PI4K2A PIGA PIGF PIGL PIK3C2G PIK3CA PILRA PIN1 PIP5K1C PIR PITRM1 PJA2 PKD1 PKIG PKM PKN1 PKP4 PLA2G4A PLA2G4C PLA2G6 PLA2R1 PLAU PLBD1 PLD2 PLEC PLEKHB2 PLEKHG6 PLEKHM1 PLEKHM2 PLEKHO1 PLK1 PLOD3 PLP1 PLPBP PMPCA PNMA1 PNP PODXL2 POFUT1 POGZ POLA2 POLB POLD2 POLDIP2 POLE POLH POLQ POLR2B POLR2C POLR2E POLR2G POLR2H POLR2I POLR2K POLR3B POLR3D POLR3G POMP POP1 POP4 POP5 POP7 POU2F2 POU3F1 POU3F3 PPA1 PPA2 PPARA PPARGC1A PPIA PPIB PPIC PPIE PPIH PPIP5K2 PPM1E PPM1H PPP1CA PPP1CC PPP1R10 PPP1R11 PPP1R12A PPP1R13B PPP1R2 PPP1R8 PPP2R2A PPP2R3A PPP2R3C PPP2R5A PPP2R5D PPP2R5E PPP3CB PPP4R2 PPRC1 PRAF2 PRCC PRDM1 PRDM10 PRDM2 PRDX1 PRDX2 PRDX3 PRELP PREP PRICKLE3 PRKAB1 PRKAB2 PRKAG1 PRKAG2 PRKCG PRKCI PRKCZ PRKD1 PRKD3 PRKG1 PRKN PRKX PRMT1 PRMT5 PRORP PRPF18 PRPF39 PRPF4 PRPS1 PRPS2 PRR5 PRR7 PRSS12 PRSS23 PRUNE1 PRUNE2 PSAP PSG2 PSIP1 PSMA3 PSMA4 PSMA7 PSMB1 PSMB10 PSMB4 PSMB7 PSMC1 PSMD12 PSMD13 PSMD4 PSMD8 PSME4 PSMG1 PSMG2 PSPH PSRC1 PSTPIP1 PTCD2 PTCD3 PTDSS1 PTGER4 PTGES3 PTGS2 PTMA PTMS PTPA PTPN11 PTPN14 PTPN18 PTPN22 PTPN7 PTPRA PTPRB PTPRD PTPRF PTPRH PTPRK PTPRM PTPRO PTPRZ1 PTTG1 PUF60 PUM2 PURA PUS1 PUS7 PVALB PVR PWP1 PXMP2 PYCR1 PYCR3 PYGB QDPR QPRT QSER1 R3HCC1 RAB11A RAB11FIP2 RAB13 RAB26 RAB27B RAB31 RAB32 RAB33A RAB33B RAB36 RAB3D RAB4A RAB4B RAB6B RABIF RAC1 RACGAP1 RAD23B RAD50 RAD51AP1 RAE1 RAF1 RAI14 RALGPS2 RAMP1 RAMP3 RAN RANBP1 RAP1GAP RAP1GAP2 RAP1GDS1 RAPGEF3 RAPGEF4 RAPGEF5 RAPGEFL1 RASA2 RASAL1 RBBP4 RBBP7 RBFA RBM10 RBM12B RBM14 RBM15B RBM23 RBM4 RBM5 RBM8A RBMX2 RCHY1 RCN2 REEP5 REL RELB REPIN1 RERGL REST RETREG2 RETREG3 RFC1 RFC2 RFC3 RFTN1 RFWD3 RFX3 RFX5 RGCC RGS14 RGS20 RGS3 RGS9 RHBDL1 RHOA RHOBTB1 RHOT1 RIMS2 RIPOR1 RMI1 RNASE1 RNF10 RNF130 RNF138 RNF14 RNF19A RNF220 RNGTT RNH1 ROBO1 RPA1 RPA2 RPA3 RPAP3 RPH3AL RPL11 RPL12 RPL13 RPL15 RPL17 RPL19 RPL24 RPL26L1 RPL27 RPL27A RPL30 RPL31 RPL32 RPL34 RPL35A RPL36 RPL36AL RPL37A RPL41 RPL6 RPL8 RPLP0 RPLP1 RPLP2 RPN1 RPP30 RPP40 RPS13 RPS14 RPS15A RPS21 RPS23 RPS25 RPS27 RPS27A RPS27L RPS29 RPS3 RPS4Y1 RPS6 RPS6KA1 RPS6KA3 RPS6KA4 RPS6KA6 RPS7 RPS8 RPUSD2 RRAGD RRAS2 RRM1 RRM2 RRP1B RRS1 RSAD1 RTCB RTN2 RTRAF RUNX3 RUSC2 RUVBL1 RUVBL2 RXRG RXYLT1 S100A13 S100PBP S1PR1 S1PR5 SAC3D1 SACS SALL2 SAMM50 SAMSN1 SAP130 SAP30 SAR1A SARAF SCAMP2 SCAMP5 SCAND1 SCAPER SCARA3 SCCPDH SCD SCG2 SCGB1D2 SCGN SCN2B SCN3A SCN4A SCN7A SDC1 SDHA SDHB SDR39U1 SEC11A SEC14L5 SEC23A SEC23IP SEC31A SEC61A1 SEC61G SECISBP2L SEH1L SEL1L SELENOW SELPLG SEMA3G SEMA4F SENP6 SENP7 SERF2 SERPINA5 SERPINB13 SERPINB9 SETD1A SETDB1 SETMAR SF3A1 SF3A3 SF3B1 SF3B2 SFPQ SGCA SGPL1 SH2D3A SH3BP1 SH3BP5 SH3GL3 SH3GLB1 SH3TC2 SHB SHLD2 SHOC2 SHQ1 SIAH1 SIGLEC7 SIGLEC9 SIK1 SIK3 SINHCAF SIPA1 SIRPA SIRT4 SIRT5 SIT1 SIVA1 SKIC2 SKP1 SLAMF7 SLC10A3 SLC12A9 SLC13A3 SLC15A3 SLC17A9 SLC19A1 SLC19A2 SLC1A5 SLC20A1 SLC25A10 SLC25A11 SLC25A15 SLC25A17 SLC25A20 SLC25A3 SLC25A4 SLC25A6 SLC27A5 SLC2A4RG SLC30A9 SLC31A2 SLC34A2 SLC35A1 SLC35B1 SLC35E2B SLC35F6 SLC36A1 SLC37A4 SLC38A1 SLC38A2 SLC39A1 SLC49A3 SLC4A1AP SLC4A3 SLC4A4 SLC5A1 SLC61A1 SLC6A1 SLC6A12 SLC6A15 SLC6A16 SLC6A2 SLC6A9 SLC7A1 SLC7A4 SLC8A1 SLCO1A2 SLCO1C1 SLCO3A1 SLIRP SLK SLPI SMAP1 SMARCA4 SMARCB1 SMARCC1 SMARCD3 SMC3 SMPD2 SMPD3 SMPDL3B SMYD5 SNAPC1 SNAPC2 SNAPC4 SNCG SND1 SNRNP40 SNRNP70 SNRPB2 SNRPE SNRPF SNRPN SNTB2 SNW1 SNX10 SNX13 SNX17 SNX6 SNX7 SOAT1 SOCS7 SOD2 SOX15 SOX18 SOX21 SOX4 SP4 SPA17 SPATA2 SPATA20 SPATS2 SPDL1 SPEG SPIDR SPINK5 SPOCK3 SPON2 SPR SPRED2 SPSB3 SPTB SPTLC2 SPTSSA SQLE SQSTM1 SRBD1 SRGAP3 SRGN SRP54 SRPK1 SRPX SRRM1 SRSF7 SS18L2 SSBP1 SSBP3 SSRP1 ST18 ST3GAL2 ST3GAL4 ST7 STAG1 STAMBP STAT2 STAT6 STC1 STEAP1B STK17A STK25 STMN1 STUB1 STX10 STX12 STXBP1 STXBP2 STXBP3 STXBP6 STYK1 SUB1 SUCO SULF1 SULT4A1 SUPT16H SUPT20H SUPV3L1 SURF1 SUV39H1 SWAP70 SYDE1 SYMPK SYN1 SYNCRIP SYNDIG1 SYT13 SYT5 SZT2 TAC3 TACC3 TADA3 TAF10 TAF12 TAF1B TAF1C TAF4 TAF4B TAF5L TAF6L TAF9B TAGLN3 TALDO1 TANC2 TAOK3 TARBP2 TAS2R16 TASOR2 TATDN2 TBC1D15 TBC1D17 TBC1D9 TBCCD1 TBCE TBL1XR1 TBL2 TBPL1 TBR1 TBX1 TBX21 TBX5 TBX6 TCAF1 TCEA2 TCEAL2 TCF4 TCF7L1 TCN1 TCN2 TCP1 TCTN1 TCTN3 TDP1 TDRKH TECR TEDC2 TEF TEFM TENT4A TERF1 TERT TES TESC TESK2 TEX10 TEX2 TFAM TFAP2A TFAP4 TFDP1 TFG TFPI2 TFPT TFR2 THBD THNSL2 THOC1 THOC6 THOC7 THRA TIAL1 TIMELESS TIMM13 TIMM17A TIMM23 TIMM9 TIMP1 TIPRL TJAP1 TKT TLCD3A TLE1 TLE5 TLN2 TLR7 TM9SF2 TMC5 TMCO1 TMED2 TMED3 TMED5 TMED9 TMEM106C TMEM109 TMEM11 TMEM115 TMEM144 TMEM151B TMEM158 TMEM164 TMEM185B TMEM242 TMEM254 TMEM35A TMEM47 TMEM50A TMEM51 TMEM59L TMEM70 TMEM8B TMEM97 TMEM9B TMLHE TMSB10 TMUB2 TMX1 TMX2 TNFRSF10B TNFRSF11A TNFRSF17 TNFSF14 TNFSF8 TNIP1 TNPO3 TOLLIP TOM1 TOMM34 TOMM70 TOP2A TOP2B TOP3A TOP6BL TOR1A TOR1AIP1 TP53BP1 TP53BP2 TP53I11 TPD52L2 TPI1 TPM1 TPM4 TPRKB TPX2 TRA2A TRAF3IP3 TRAF5 TRAPPC11 TRAPPC3 TRAPPC4 TREM2 TRIAP1 TRIB2 TRIB3 TRIM13 TRIM23 TRIM24 TRIM27 TRIM28 TRIM3 TRIM31 TRIM44 TRIM45 TRIM5 TRIP12 TRIP6 TRMT112 TRMT13 TRMT1L TRMU TRO TROAP TRPM1 TRPV2 TSC22D2 TSEN34 TSKU TSLIG3A TSNAX TSNAXIP1 TSPAN12 TSPAN14 TSPAN3 TSPAN4 TSPAN8 TSPYL1 TSPYL4 TSR1 TTC1 TTC13 TTC3 TTC33 TTC4 TTC9 TTF1 TTF2 TTK TUBA4A TUBA4B TUBA8 TUBB TUBB2B TUBB3 TUBB4B TUBG1 TUFM TULP4 TVP23B TWF2 TWSG1 TXLNA TXN TXNDC9 TXNL4A TXNRD1 TYMP TYMS U2SURP UBA2 UBA52 UBAP1 UBE2A UBE2C UBE2D1 UBE2D2 UBE2D3 UBE2E1 UBE2G2 UBE2M UBE2S UBE3C UBL3 UBN1 UBR4 UBTD1 UBXN1 UCHL5 UCK2 UCP2 UFD1 UGCG UMPS UNC5B UQCC1 UQCR10 UQCRC1 UQCRC2 UQCRH UQCRQ USB1 USP13 USP22 USP33 USP34 USP39 USP7 USP8 UTP18 UTP6 VAMP1 VAPA VAT1 VAV3 VBP1 VCAN VCPKMT VDAC1 VDAC2 VEGFA VGLL3 VIPAS39 VKORC1 VPS11 VPS33A VPS39 VPS45 VPS72 VRK1 VTI1B VTN VWA1 VWA5A VWA8 WASHC5 WBP11 WDHD1 WDR1 WDR12 WDR19 WDR37 WDR45 WDR46 WDR6 WDR70 WDR82 WDTC1 WIPF2 WIPI1 WNT6 WRAP53 WSB2 WT1 WWC1 WWC3 XBP1 XCL1 XDH XPNPEP2 XPO1 XPO4 XYLT2 YBX3 YIPF2 YIPF6 YME1L1 YTHDC1 YTHDF1 YTHDF2 YTHDF3 YWHAZ YY1AP1 ZAP70 ZBED4 ZBTB1 ZBTB11 ZBTB14 ZBTB17 ZBTB24 ZBTB3 ZBTB5 ZBTB7A ZC3H11A ZC3H12A ZC3H13 ZC3H7B ZC3HAV1 ZCCHC14 ZCCHC4 ZDHHC6 ZFAND5 ZFHX2 ZFP30 ZFP36L1 ZFP36L2 ZFP64 ZKSCAN1 ZKSCAN5 ZMAT3 ZMIZ1 ZMPSTE24 ZMYM1 ZMYM2 ZMYND8 ZNF112 ZNF117 ZNF132 ZNF154 ZNF184 ZNF195 ZNF215 ZNF224 ZNF234 ZNF273 ZNF277 ZNF281 ZNF304 ZNF32 ZNF334 ZNF337 ZNF33B ZNF395 ZNF415 ZNF419 ZNF428 ZNF440 ZNF442 ZNF506 ZNF512B ZNF532 ZNF550 ZNF562 ZNF606 ZNF646 ZNF675 ZNF74 ZNF750 ZNF75D ZNF76 ZNF783 ZNF821 ZNF84 ZPR1 ZZZ3
